Paper: PMC8720589
Source: Rummagene, which extracts columns of genes from supplementary tables. Genes are given as human symbols even where the study used another organism, and not in the table's order.

Column: OMCL2021-2958584.nxml--Gene
Caption: depicted in detail in our previous study [28]. The primer sequences are summarized in **Table 1**  Primer sequence for gene used in this present studyCALCRLRAMP1PCNABAXBCL-2Caspase 3AggrecanType II collagenIL-1βIL-6GAPDH
Genes (7): BAX, CALCRL, GAPDH, IL1B, IL6, PCNA, RAMP1
